Paper: PMC5340751
Gene lists read by software from the paper's tables and supplementary files (Rummagene). Names were converted to human gene symbols, whatever the organism studied; row order is not kept.

Column: fphys-08-00123.nxml--Gene
Caption: manufacturer's instructions (Zymo Research, Irvine, CA). RNA was quantified by spectrophotometry using a NanoDrop **2**  Taqman probe/primer sets usedACEAGTRENABCB1ABCG2AQP1CUBNLRP2SLC22A2SLC22A6SLC22A8SLC47A1SLC47A2SLC5A2SLC34A3SLC9A3COL1A1CTGFPDGFRBFAP
Genes (13): PDGFRB, SLC22A8, ACE, COL1A1, SLC47A2, CCN2, AGT, SLC47A1, SLC5A2, ABCG2, AQP1, SLC9A3, FAP

Column: fphys-08-00123.nxml--Gene_symbol
Genes (20): SLC5A2, CUBN, ABCB1, LRP2, AQP1, CCN2, AGT, PDGFRB, SLC47A2, SLC22A6, SLC22A2, ACE, SLC22A8, SLC47A1, SLC9A3, REN, COL1A1, SLC34A3, ABCG2, FAP
